Paper: PMC10652123 (part 1 of 4)
Source: Rummagene, which extracts columns of genes from supplementary tables. Genes are given as human symbols even where the study used another organism, and not in the table's order.

Column: main.nxml--Nearest_gene
Caption: a total of 30 genes with high relative locus-specific GPScore values across 22 locus windows(**Tables 3**)  Adiponectin cross-ancestry meta-analysis prioritized target gene listCSF1LYPLAL1IRS1PBRM1GNL3ADIPOQRFC4NAP1L5FAM13AFSTVEGFARGS17TRIB1ADRB1FGFR2WDR11CYP2R1PDE3ARBMS2RIC8BHCAR2CCDC92DNAH10OSZNF664CMIPCDH13CTDNEP1ELP5PEPDCEBPG
Genes (16): ADIPOQ ADRB1 ARL15 CDH13 CMIP FAM13A HCAR1 IRS1 PDE3A PDE3B PEPD RBMS2 TRIB1 VEGFA YBX2 ZNF664

Column: main.nxml--Prioritized_gene
Genes (29): ADIPOQ ADRB1 CCDC92 CDH13 CEBPG CMIP CSF1 CTDNEP1 CYP2R1 ELP5 FAM13A FGFR2 FST GNL3 HCAR2 IRS1 LYPLAL1 NAP1L5 PBRM1 PDE3A PEPD RBMS2 RFC4 RGS17 RIC8B TRIB1 VEGFA WDR11 ZNF664

Column: mmc2.xlsx-S3-Unnamed_5
Caption: participant characteristics, genotype and phenotype information, quality control, and imputation can be found in **Table S1**  Tables S1–S42
Genes (7): ADIPOQ CDH13 HCAR1 KNG1 MPHOSPH6 RFC4 RFLNA

Column: mmc2.xlsx-S5-Unnamed_2
Caption: participant characteristics, genotype and phenotype information, quality control, and imputation can be found in **Table S1**  Tables S1–S42
Genes (20): ADIPOQ ADRB1 ARL15 CDH13 CMIP CSF1 FAM13A HCAR1 IRS1 PBRM1 PDE3A PDE3B PEPD PHF23 RBMS2 RFX4 RGS17 TRIB1 VEGFA ZNF664

Column: mmc2.xlsx-S9-Unnamed_0; mmc2.xlsx-S21-Supplementary_Table_S21_Polygenic_Priority_Score_PoPS_for_Cross-ancestry_adiponectin-associated_variants
Caption: participant characteristics, genotype and phenotype information, quality control, and imputation can be found in **Table S1**  Tables S1–S42
Genes (787): AACS AARS2 ABCB9 ABCC10 ABCC9 ABCG2 ABHD14A ABHD14B ABLIM1 ABTB3 ACADVL ACAP1 ACKR5 ACSL5 ACTR8 ACY1 ADAD2 ADIPOQ ADRB1 AEBP2 AFAP1L2 AFF1 AGAP2 AGFG1 AHCYL1 AHSG AIPL1 AKAP12 AKNAD1 ALAS1 ALDH1L2 ALOX12 ALOX12B ALOX15B ALOXE3 ALX3 AMIGO1 AMPD2 ANAPC5 ANKRD27 ANKRD52 ANXA13 APOF APPL2 ARHGAP9 ARHGEF15 ARHGEF25 ARL15 ARL6IP4 ARMS2 ASCL4 ASGR1 ASGR2 ATE1 ATMIN ATP1B2 ATP23 ATP2C2 ATP5F1B ATP5PB ATP6V0A2 ATRNL1 ATXN7L2 AURKB AVIL B3GNT4 B4GALNT1 BACC1 BAG3 BAP1 BAZ2A BCL6 BCL6B BCL7A BCO1 BICRAL BLOC1S1 BMAL1 BORCS6 BPNT1 BRI3BP BTBD10 BTBD16 BYSL C10orf120 C10orf88 C12orf43 C12orf75 C16orf46 C1QBP C1orf115 C1orf162 C6orf132 CACNA1D CACNA2D3 CALCA CALCB CAMKK2 CAPN11 CAPZA3 CASP7 CCDC170 CCDC186 CCDC42 CCDC62 CCDC92 CCL20 CCND3 CCNO CCSER1 CD53 CD63 CD68 CDC20B CDC5L CDH13 CDK2 CDK2AP1 CDK4 CDYL2 CEBPA CEBPG CELSR2 CENPN CEP89 CEPT1 CFAP251 CFAP276 CHD3 CHDH CHI3L2 CHIA CHRNB1 CHST8 CIMAP3 CKAP4 CLCC1 CLDN7 CLEC10A CLIP1 CMAS CMC2 CMIP CMKLR1 CNKSR3 CNPY2 CNPY3 CNTROB COL4A3 COL4A4 COPB1 COQ10A CORO1C COTL1 COXFA4L2 CRIP3 CRY1 CRYGS CS CSF1 CTC1 CTDNEP1 CTDSP2 CUL3 CUL7 CUL9 CUZD1 CYB561D1 CYB5D1 CYP27B1 CYP2R1 DAW1 DCAF1 DCD DCLRE1A DCPH1 DCTN2 DDIT3 DDX20 DDX4 DDX55 DENND2D DENR DERL2 DGKA DGKG DHX29 DHX33 DHX37 DIABLO DLG4 DLK2 DMBT1 DMP1 DNAAF1 DNAH1 DNAH10 DNAH2 DNAJB11 DNAJC14 DNPH1 DOCK10 DOCK3 DPY19L3 DRAM2 DRC5 DSPP DTX3 DUSP7 DVL2 DYNLRB2 EEF1AKMT3 EEIG2 EFNB3 EHHADH EIF2B1 EIF4A1 EIF4A2 EIF5A ELAPOR1 ELP5 EPRS1 EPS8L3 ERBB3 ESM1 ESR1 ESYT1 ETV5 FAAP24 FAM124B FAM13A FAM187B FAM24A FAM24B FAM91A1 FAR1 FBXO32 FBXO39 FBXO5 FER1L6 FETUB FGF11 FGFR2 FHIP2A FICD FNDC7 FST FXR2 FXYD1 FXYD3 FXYD5 FXYD7 GABARAP GAN GARRE1 GCSH GDF11 GLI1 GLS2 GLT8D1 GLYCTK GNAI3 GNAT2 GNL3 GNMT GOLT1B GPAM GPATCH1 GPATCH2 GPI GPR61 GPR62 GPRIN3 GPS2 GPSM2 GPX8 GRAMD1A GRK5 GRM2 GSTM1 GSTM2 GSTM3 GSTM4 GSTM5 GTF2H3 GTPBP2 GUCA1A GUCA1B GUCY2D GYS2 GZMA GZMK HABP2 HCAR1 HCAR2 HCAR3 HENMT1 HERC3 HERC5 HERC6 HES7 HIP1R HLX HNF1A HPD HPN HRG HSBP1 HSD17B11 HSD17B13 HSD17B2 HSD17B6 HSDL1 HSP90AB1 HSPB3 HTRA1 IAPP IARS2 IBSP IGF2BP2 IKZF4 IKZF5 IL17RB IL23A IL31 IL31RA IL6ST INHBC INHBE INKA2 INPP5F INSC IPCEF1 IQCF1 IQCF2 IQCF3 IQCF5 IQCF6 IRS1 ISCU ITGA1 ITGA2 ITGA7 ITIH1 ITIH3 ITIH4 KCNA10 KCNA2 KCNA3 KCNAB3 KCNC4 KCND3 KCNG4 KCNJ8 KCTD11 KCTD15 KDM2B KDM6B KIAA0753 KIF5A KLC4 KLHDC3 KLHL38 KLHL8 KMT5A KNG1 KNTC1 KRABD2 LACRT LAMTOR5 LDHB LGI4 LIPH LPP LRATD2 LRIF1 LRP1 LRP3 LRRC43 LRRC73 LSM14A LSR LYPLAL1 MAD2L1BP MAF MANF MAP3K13 MARCHF9 MARK1 MARS1 MASP1 MBD6 MBTPS1 MCIDAS MCMBP MEA1 MEAK7 MED20 MED31 MEPE METTL1 MFF MFSD6L MIP MIS12 MLXIP MLYCD MMP19 MMRN1 MOCS2 MORN3 MPDU1 MPHOSPH6 MPHOSPH9 MRPL14 MRPL2 MRPS10 MRPS18A MTARC1 MTARC2 MTERF2 MTREX MTRF1L MTRFR MTSS1 MUCL1 MUSTN1 MYBPHL MYCT1 MYH10 MYL6 MYL6B MYO1A NAA38 NAB2 NABP2 NACA NAP1L5 NBPF4 NBPF6 NCOR2 NDEL1 NDUFB9 NDUFS4 NECAB2 NEK4 NEMP1 NEURL4 NEUROD4 NFKBIE NHLRC2 NISCH NLGN2 NLRP1 NOPCHAP1 NRAP NSMCE2 NSMCE4A NT5DC2 NTN1 NUAK1 NUDT19 NUDT9 NUP88 NXPH4 NYAP2 OASL ODF4 OGFOD2 OPRM1 OR10A7 OR10P1 OR2AP1 OR6C1 OR6C2 OR6C3 OR6C4 OR6C6 OR6C65 OR6C68 OR6C70 OR6C74 OR6C75 OR6C76 OR9K2 ORMDL2 OS9 OSGIN1 OVGP1 P2RX4 P2RX7 PA2G4 PAN2 PARP3 PBRM1 PCBP4 PDCD2L PDCD5 PDE1B PDE3A PDE3B PELO PEPD PER1 PEX39 PEX6 PFAS PHF23 PHF7 PIGY PIK3C2G PIK3R5 PIMREG PIP4K2C PITPNM2 PITPNM3 PKD2 PLCG2 PLCZ1 PLEKHA1 PLEKHA5 PLEKHS1 PLPP1 PLPP4 PMEL POC1A POLH POLR1C POLR2A POLR3B POU5F1B PPM1K PPM1M PPP1R1A PPP2R5D PRDM4 PRDX3 PRIM1 PRKCD PROK1 PRPF38B PRPH2 PSMA1 PSMA5 PSMD9 PSRC1 PSTK PTCRA PTGES3 PTH PTK7 PWP1 PYM1 PYROXD1 PYURF R3HDM2 RAB3GAP2 RAB5B RAD54L2 RANGRF RAP1A RBM15 RBMS2 RDH16 RDH5 RECQL RFC4 RFT1 RFX4 RGS10 RGS17 RGS9BP RHBDD1 RHOF RHPN2 RIC8B RILPL1 RILPL2 RMND1 RNASEK RNF139 RNF222 RNF34 RNF41 RPAIN RPL26 RPL29 RPL39L RPL41 RPL7L1 RPS26 RRAS2 RRP15 RRP36 RRP9 RSPH9 RSRC2 RTP1 RTP2 RTP4 RUNX2 SARNP SARS1 SART3 SAT2 SBNO1 SCAF8 SCARB1 SCGB2B2 SCN1B SDR42E1 SDR9C7 SEC23IP SELENOK SELPLG SEMA3G SENP2 SENP3 SETD1B SFMBT1 SHBG SHMT2 SLC13A5 SLC16A11 SLC16A13 SLC16A4 SLC19A3 SLC22A7 SLC25A24 SLC25A35 SLC29A1 SLC2A4 SLC30A10 SLC35B2 SLC35G6 SLC38A8 SLC38A9 SLC39A5 SLC41A2 SLC6A17 SLC7A10 SLC7A9 SLCO1A2 SLCO1B1 SLCO1B3 SLCO1B3-SLCO1B7 SLCO1C1 SMARCC2 SNCA SNRNP35 SNX18 SORT1 SOX15 SOX6 SPARCL1 SPATA17 SPATS1 SPCS1 SPDYE4 SPEM1 SPEM2 SPHKAP SPP1 SPPL3 SPRYD4 SPX SQLE SRF SST ST6GAL1 ST8SIA1 STAB1 STAC3 STAT2 STAT6 STIMATE STRIP1 STXBP3 SUOX SUPT3H SYNE1 SYPL2 TAC3 TACC2 TAF13 TAF1C TAF8 TATDN1 TBCC TBCCD1 TCF7L2 TCP11L2 TCTN2 TDRD1 TDRD12 TEAD1 TECTB TEKT1 TESPA1 TEX264 TGFB2 TIAL1 TIAM2 TIGD2 TIMELESS TJAP1 TKT TLR9 TM4SF20 TMED2 TMEM102 TMEM107 TMEM119 TMEM120B TMEM132B TMEM151B TMEM167B TMEM256 TMEM263 TMEM41A TMEM63B TMEM65 TMEM88 TMEM95 TMIGD3 TMT1B TNFSF12 TNFSF13 TNK1 TNNC1 TP53 TRA2B TRAPPC1 TRERF1 TRIB1 TRUB1 TSFM TSPAN31 TTBK1 TWF2 TXNDC17 TYW2 UBA2 UBC UBL4B UBR2 UQCC5 USF2 USP49 VAMP2 VEGFA VIP VPS33A VPS37B VTI1A VWA2 WASHC4 WASHC5 WDR11 WDR47 WDR77 WDR82 WDR88 WFDC1 WRAP53 WSCD1 WSCD2 WTIP XAF1 XPO5 YBX2 YIPF3 ZBTB2 ZBTB39 ZBTB4 ZC3H10 ZCCHC8 ZDHHC6 ZNF181 ZNF30 ZNF302 ZNF318 ZNF507 ZNF572 ZNF599 ZNF664 ZNF792

Column: mmc2.xlsx-S9-Unnamed_1
Caption: participant characteristics, genotype and phenotype information, quality control, and imputation can be found in **Table S1**  Tables S1–S42
Genes (787): AACS AARS2 ABCB9 ABCC10 ABCC9 ABCG2 ABHD14A ABHD14B ABLIM1 ABTB3 ACADVL ACAP1 ACKR5 ACSL5 ACTR8 ACY1 ADAD2 ADIPOQ ADORA3 ADRB1 AEBP2 AFAP1L2 AFF1 AGAP2 AGFG1 AHCYL1 AHSG AIPL1 AKAP12 AKNAD1 ALAS1 ALDH1L2 ALOX12 ALOX12B ALOX15B ALOXE3 ALX3 AMIGO1 AMPD2 ANAPC5 ANKRD27 ANKRD52 ANXA13 APOF APPL2 ARHGAP9 ARHGEF15 ARHGEF25 ARL15 ARL6IP4 ARMS2 ASCL4 ASGR1 ASGR2 ATE1 ATMIN ATP1B2 ATP23 ATP2C2 ATP5F1B ATP5PB ATP6V0A2 ATRNL1 ATXN7L2 AURKB AVIL B3GNT4 B4GALNT1 BACC1 BAG3 BAP1 BAZ2A BCL6 BCL6B BCL7A BCO1 BICRAL BLOC1S1 BMAL1 BORCS6 BPNT1 BRI3BP BTBD10 BTBD16 BYSL C10orf120 C10orf88 C12orf43 C12orf75 C16orf46 C17orf100 C1QBP C1orf115 C1orf162 C6orf132 CACNA1D CACNA2D3 CALCA CALCB CAMKK2 CAPN11 CAPZA3 CASP7 CCDC170 CCDC186 CCDC42 CCDC62 CCDC92 CCL20 CCND3 CCNO CCSER1 CD53 CD63 CD68 CDC20B CDC5L CDH13 CDK2 CDK2AP1 CDK4 CDYL2 CEBPA CEBPG CELSR2 CENPN CEP89 CEPT1 CFAP251 CFAP276 CHD3 CHDH CHI3L2 CHIA CHRNB1 CHST8 CIMAP3 CKAP4 CLCC1 CLDN7 CLEC10A CLIP1 CMAS CMC2 CMIP CMKLR1 CNKSR3 CNPY2 CNPY3 CNTROB COL4A3 COL4A4 COPB1 COQ10A CORO1C COTL1 COXFA4L2 CRIP3 CRY1 CRYGS CS CSF1 CTC1 CTDNEP1 CTDSP2 CUL3 CUL7 CUL9 CUZD1 CYB561D1 CYB5D1 CYP27B1 CYP2R1 DAW1 DCAF1 DCD DCLRE1A DCP1A DCPH1 DCTN2 DDIT3 DDX20 DDX4 DDX55 DENND2D DENR DERL2 DGKA DGKG DHX29 DHX33 DHX37 DIABLO DLG4 DLK2 DMBT1 DMP1 DNAAF1 DNAH1 DNAH10 DNAH2 DNAJB11 DNAJC14 DNPH1 DOCK10 DOCK3 DPY19L3 DRAM2 DRC5 DSPP DTX3 DUSP7 DVL2 DYNLRB2 EEF1AKMT3 EEIG2 EFNB3 EHHADH EIF2B1 EIF4A1 EIF4A2 EIF5A ELAPOR1 ELP5 EPRS1 EPS8L3 ERBB3 ESM1 ESR1 ESYT1 ETV5 FAAP24 FAM124B FAM13A FAM187B FAM24A FAM24B FAM91A1 FAR1 FBXO32 FBXO39 FBXO5 FER1L6 FETUB FGF11 FGFR2 FHIP2A FICD FNDC7 FST FXR2 FXYD1 FXYD3 FXYD5 FXYD7 GABARAP GAN GARRE1 GCSH GDF11 GLI1 GLS2 GLT8D1 GLYCTK GNAI3 GNAT2 GNL3 GNMT GOLT1B GPAM GPATCH1 GPATCH2 GPI GPR61 GPR62 GPRIN3 GPS2 GPSM2 GPX8 GRAMD1A GRK5 GRM2 GSTM1 GSTM2 GSTM3 GSTM4 GSTM5 GTF2H3 GTPBP2 GUCA1A GUCA1B GUCY2D GYS2 GZMA GZMK HABP2 HCAR1 HCAR2 HCAR3 HENMT1 HERC3 HERC5 HERC6 HES7 HIP1R HLX HNF1A HPD HPN HRG HSBP1 HSD17B11 HSD17B13 HSD17B2 HSD17B6 HSDL1 HSP90AB1 HSPB3 HTRA1 IAPP IARS2 IBSP IGF2BP2 IKZF4 IKZF5 IL17RB IL23A IL31 IL31RA IL6ST INHBC INHBE INKA2 INPP5F INSC IPCEF1 IQCF1 IQCF2 IQCF3 IQCF5 IQCF6 IRS1 ISCU ITGA1 ITGA2 ITGA7 ITIH1 ITIH3 ITIH4 KCNA10 KCNA2 KCNA3 KCNAB3 KCNC4 KCND3 KCNG4 KCNJ8 KCTD11 KCTD15 KDM2B KDM6B KIAA0753 KIF5A KLC4 KLHDC3 KLHL38 KLHL8 KMT5A KNG1 KNTC1 KRABD2 LACRT LAMTOR5 LDHB LGI4 LIPH LPP LRATD2 LRIF1 LRP1 LRP3 LRRC43 LRRC73 LSM14A LSR LYPLAL1 MAD2L1BP MAF MANF MAP3K13 MARK1 MASP1 MBD6 MBTPS1 MCIDAS MCMBP MEA1 MEAK7 MED20 MED31 MEPE METTL1 MFF MFSD6L MIP MIS12 MLXIP MLYCD MMP19 MMRN1 MOCS2 MORN3 MPDU1 MPHOSPH6 MPHOSPH9 MRPL14 MRPL2 MRPS10 MRPS18A MTERF2 MTREX MTRF1L MTRFR MTSS1 MUCL1 MUSTN1 MYBPHL MYCT1 MYH10 MYL6 MYL6B MYO1A NAA38 NAB2 NABP2 NACA NAP1L5 NBPF4 NBPF6 NCOR2 NDEL1 NDUFB9 NDUFS4 NECAB2 NEK4 NEMP1 NEURL4 NEUROD4 NFKBIE NHLRC2 NISCH NLGN2 NLRP1 NOPCHAP1 NRAP NSMCE2 NSMCE4A NT5DC2 NTN1 NUAK1 NUDT19 NUDT9 NUP88 NXPH4 NYAP2 OASL ODF4 OGFOD2 OPRM1 OR10A7 OR10P1 OR2AP1 OR6C1 OR6C2 OR6C3 OR6C4 OR6C6 OR6C65 OR6C68 OR6C70 OR6C74 OR6C75 OR6C76 OR9K2 ORAI1 ORMDL2 OS9 OSGIN1 OVGP1 P2RX4 P2RX7 PA2G4 PAN2 PARP3 PBRM1 PCBP4 PDCD2L PDCD5 PDE1B PDE3A PDE3B PELO PEPD PER1 PEX39 PEX6 PFAS PHF23 PHF7 PIGY PIK3C2G PIK3R5 PIK3R6 PIMREG PIP4K2C PITPNM2 PITPNM3 PKD2 PLCG2 PLCZ1 PLEKHA1 PLEKHA5 PLEKHS1 PLPP1 PLPP4 PMEL POC1A POLH POLR1C POLR2A POLR3B POU5F1B PPM1K PPM1M PPP1R1A PPP2R5D PRDM4 PRDX3 PRIM1 PRKCD PROK1 PRPF38B PRPH2 PSMA1 PSMA5 PSMD9 PSRC1 PSTK PTCRA PTGES3 PTH PTK7 PWP1 PYM1 PYROXD1 PYURF R3HDM2 RAB3GAP2 RAB5B RAD54L2 RANGRF RAP1A RBM15 RBM15B RBMS2 RDH16 RDH5 RECQL RFC4 RFLNA RFT1 RFX4 RGS10 RGS17 RGS9BP RHBDD1 RHOF RHPN2 RIC8B RILPL1 RILPL2 RMND1 RNASEK RNF139 RNF222 RNF34 RNF41 RPAIN RPL26 RPL29 RPL39L RPL41 RPL7L1 RPS26 RRAS2 RRP15 RRP36 RRP9 RSPH9 RSRC2 RTP1 RTP2 RTP4 RUNX2 SARNP SART3 SAT2 SBNO1 SCAF8 SCARB1 SCGB2B2 SCN1B SDR42E1 SDR9C7 SEC23IP SELENOK SELPLG SEMA3G SENP2 SENP3 SETD1B SFMBT1 SHBG SHMT2 SLC13A5 SLC16A11 SLC16A13 SLC16A4 SLC19A3 SLC22A7 SLC25A24 SLC25A35 SLC29A1 SLC2A4 SLC30A10 SLC35B2 SLC35G6 SLC38A8 SLC38A9 SLC39A5 SLC41A2 SLC6A17 SLC7A10 SLC7A9 SLCO1A2 SLCO1B1 SLCO1B3 SLCO1C1 SMARCC2 SNCA SNRNP35 SNX18 SORT1 SOX15 SOX6 SPARCL1 SPATA17 SPATS1 SPCS1 SPDYE4 SPEM1 SPEM2 SPHKAP SPP1 SPPL3 SPRYD4 SPX SQLE SRF SST ST6GAL1 ST8SIA1 STAB1 STAC3 STAT2 STAT6 STIMATE STRIP1 STXBP3 SUOX SUPT3H SYNE1 SYPL2 TAC3 TACC2 TAF13 TAF1C TAF8 TATDN1 TBCC TBCCD1 TCF7L2 TCP11L2 TCTN2 TDRD1 TDRD12 TEAD1 TECTB TEKT1 TESPA1 TEX264 TGFB2 TIAL1 TIAM2 TIGD2 TIMELESS TJAP1 TKT TLR9 TM4SF20 TMED2 TMEM102 TMEM107 TMEM119 TMEM120B TMEM132B TMEM151B TMEM167B TMEM256 TMEM263 TMEM41A TMEM63B TMEM65 TMEM88 TMEM95 TMT1B TNFSF12 TNFSF13 TNK1 TNNC1 TP53 TRA2B TRAPPC1 TRERF1 TRIB1 TRUB1 TSFM TSPAN31 TTBK1 TWF2 TXNDC17 TYW2 UBA2 UBC UBL4B UBR2 UQCC5 USF2 USP49 VAMP2 VEGFA VIP VPS33A VPS37B VTI1A VWA2 WASHC4 WASHC5 WDR11 WDR47 WDR77 WDR82 WDR88 WFDC1 WRAP53 WSCD1 WSCD2 WTIP XAF1 XPO5 YBX2 YIPF3 ZBTB2 ZBTB39 ZBTB4 ZC3H10 ZCCHC8 ZDHHC6 ZNF181 ZNF30 ZNF302 ZNF318 ZNF507 ZNF572 ZNF599 ZNF664 ZNF792

Column: mmc2.xlsx-S10-Unnamed_0
Caption: participant characteristics, genotype and phenotype information, quality control, and imputation can be found in **Table S1**  Tables S1–S42
Genes (642): AACS AARS2 ABCB9 ABCC10 ABCC9 ABCG2 ABHD14A ABHD14B ABLIM1 ACADVL ACAP1 ACKR5 ACSL5 ACTR8 ACY1 ADAD2 ADIPOQ ADRB1 AEBP2 AFAP1L2 AFF1 AGAP2 AGFG1 AHSG AIPL1 ALAS1 ALOX12 ALOX12B ALOX15B ALOXE3 ANAPC5 ANKRD27 ANKRD52 ANXA13 APOF ARHGAP9 ARHGEF15 ARHGEF25 ARL15 ARL6IP4 ASGR1 ASGR2 ATMIN ATP1B2 ATP23 ATP2C2 ATP5F1B ATP6V0A2 AURKB AVIL B3GNT4 B4GALNT1 BACC1 BAP1 BAZ2A BCL6 BCL6B BCL7A BCO1 BICRAL BLOC1S1 BMAL1 BORCS6 BPNT1 BRI3BP BTBD10 BYSL C12orf43 C16orf46 C1QBP C1orf115 C6orf132 CACNA1D CACNA2D3 CALCA CALCB CAMKK2 CAPN11 CAPZA3 CASP7 CCDC186 CCDC42 CCDC62 CCDC92 CCL20 CCND3 CCNO CCSER1 CD22 CD63 CD68 CDC20B CDC5L CDH13 CDK2 CDK2AP1 CDK4 CDYL2 CEBPA CEBPG CENPN CEP89 CFAP251 CHD3 CHDH CHRNB1 CHST8 CLDN7 CLEC10A CLIP1 CMAS CMC2 CMIP CNPY2 CNPY3 CNTROB COL4A3 COL4A4 COPB1 COQ10A COTL1 COXFA4L2 CRIP3 CRYGS CS CTC1 CTDNEP1 CTDSP2 CUL3 CUL7 CUL9 CYB5D1 CYP27B1 CYP2R1 DAW1 DCAF1 DCLRE1A DCTN2 DDIT3 DDX4 DDX55 DENR DERL2 DGKA DGKG DHX29 DHX33 DHX37 DIABLO DLG4 DLK2 DMP1 DNAAF1 DNAH1 DNAH10 DNAH2 DNAJB11 DNAJC14 DNPH1 DOCK10 DOCK3 DPY19L3 DRC5 DSPP DTX3 DUSP7 DVL2 DYNLRB2 EEF1AKMT3 EFNB3 EIF2B1 EIF4A1 EIF4A2 EIF5A ELP5 EPRS1 ERBB3 ESM1 ESYT1 ETV5 FAAP24 FAM13A FAM187B FAM91A1 FAR1 FBXO32 FBXO39 FER1L6 FETUB FGF11 FST FXR2 FXYD1 FXYD3 FXYD5 FXYD7 GABARAP GAN GARRE1 GCSH GDF11 GLI1 GLS2 GLT8D1 GLYCTK GNL3 GNMT GOLT1B GPAM GPATCH1 GPATCH2 GPI GPR62 GPRIN3 GPS2 GPX8 GRAMD1A GRM2 GTF2H3 GTPBP2 GUCA1A GUCA1B GUCY2D GYS2 GZMA GZMK HABP2 HAMP HCAR1 HCAR2 HCAR3 HERC3 HERC5 HERC6 HES7 HIP1R HLX HNF1A HPD HPN HRG HSBP1 HSD17B11 HSD17B13 HSD17B2 HSD17B6 HSDL1 HSP90AB1 HSPB3 IAPP IARS2 IBSP IGF2BP2 IKZF4 IL17RB IL23A IL31 IL31RA IL6ST INHBC INHBE INSC IQCF1 IQCF2 IQCF3 IQCF5 IQCF6 IRS1 ITGA1 ITGA2 ITGA7 ITIH1 ITIH3 ITIH4 KCNAB3 KCNG4 KCNJ8 KCTD11 KCTD15 KDM2B KDM6B KIAA0753 KIF5A KLC4 KLHDC3 KLHL38 KLHL8 KMT5A KNG1 KNTC1 KRABD2 LDHB LGI4 LIPH LPP LRATD2 LRP1 LRP3 LRRC43 LRRC73 LSM14A LSR LYPLAL1 MAD2L1BP MAF MAG MANF MAP3K13 MARCHF9 MARK1 MARS1 MASP1 MBD6 MBTPS1 MCIDAS MEA1 MEAK7 MED20 MED31 MEPE METTL1 MFF MFSD6L MIP MIS12 MLXIP MLYCD MMP19 MMRN1 MOCS2 MORN3 MPDU1 MPHOSPH6 MPHOSPH9 MRPL14 MRPL2 MRPS10 MRPS18A MTARC1 MTARC2 MTREX MTRFR MTSS1 MUCL1 MUSTN1 MYH10 MYL6 MYL6B MYO1A NAA38 NAB2 NABP2 NACA NAP1L5 NCOR2 NDEL1 NDUFB9 NDUFS4 NECAB2 NEK4 NEMP1 NEURL4 NEUROD4 NFKBIE NHLRC2 NISCH NLGN2 NLRP1 NRAP NSMCE2 NT5DC2 NTN1 NUDT19 NUDT9 NUP88 NXPH4 NYAP2 OASL ODF4 OGFOD2 OR10A7 OR10P1 OR2AP1 OR6C1 OR6C2 OR6C3 OR6C4 OR6C6 OR6C65 OR6C68 OR6C70 OR6C74 OR6C75 OR6C76 OR9K2 ORMDL2 OS9 OSGIN1 P2RX4 P2RX7 PA2G4 PAN2 PARP3 PBRM1 PCBP4 PDCD2L PDCD5 PDE3A PDE3B PELO PEPD PER1 PEX39 PEX6 PFAS PHF23 PHF7 PIGY PIK3C2G PIK3R5 PIMREG PIP4K2C PITPNM2 PITPNM3 PKD2 PLCG2 PLCZ1 PLEKHA5 PLEKHS1 PLPP1 PMEL POC1A POLH POLR1C POLR2A POU5F1B PPM1K PPM1M PPP2R5D PRIM1 PRKCD PRPH2 PSMA1 PSMD9 PTCRA PTGES3 PTH PTK7 PYM1 PYROXD1 PYURF R3HDM2 RAB3GAP2 RAB5B RAD54L2 RANGRF RBMS2 RDH16 RDH5 RECQL RFC4 RFT1 RGS9BP RHBDD1 RHOF RHPN2 RILPL1 RILPL2 RNASEK RNF139 RNF222 RNF34 RNF41 RPAIN RPL26 RPL29 RPL39L RPL41 RPL7L1 RPS26 RRAS2 RRP15 RRP36 RRP9 RSPH9 RSRC2 RTP1 RTP2 RTP4 RUNX2 SARNP SAT2 SBNO1 SCARB1 SCGB2B2 SCN1B SDR42E1 SDR9C7 SELENOK SEMA3G SENP2 SENP3 SETD1B SFMBT1 SHBG SHMT2 SLC13A5 SLC16A11 SLC16A13 SLC19A3 SLC22A7 SLC25A35 SLC29A1 SLC2A4 SLC30A10 SLC35B2 SLC35G6 SLC38A8 SLC38A9 SLC39A5 SLC7A10 SLC7A9 SLCO1A2 SLCO1B1 SLCO1B3 SLCO1B3-SLCO1B7 SLCO1C1 SMARCC2 SNCA SNRNP35 SNX18 SOX15 SOX6 SPARCL1 SPATA17 SPATS1 SPCS1 SPDYE4 SPEM1 SPEM2 SPHKAP SPP1 SPPL3 SPRYD4 SPX SQLE SRF SST ST6GAL1 STAB1 STAC3 STAT2 STAT6 STIMATE SUOX SUPT3H TAC3 TAF1C TAF8 TATDN1 TBCC TBCCD1 TCF7L2 TCTN2 TDRD1 TDRD12 TECTB TEKT1 TESPA1 TEX264 TGFB2 TIGD2 TIMELESS TJAP1 TKT TLR9 TM4SF20 TMED2 TMEM102 TMEM107 TMEM120B TMEM132B TMEM151B TMEM256 TMEM41A TMEM63B TMEM65 TMEM88 TMEM95 TMT1B TNFSF12 TNFSF13 TNK1 TNNC1 TP53 TRA2B TRAPPC1 TRERF1 TRIB1 TSFM TSPAN31 TTBK1 TWF2 TXNDC17 TYW2 UBA2 UBC UBR2 UQCC5 USF2 USP49 VAMP2 VEGFA VPS33A VPS37B VTI1A VWA2 WASHC5 WDR82 WDR88 WFDC1 WRAP53 WSCD1 WTIP XAF1 XPO5 YBX2 YIPF3 ZBTB39 ZBTB4 ZC3H10 ZCCHC8 ZDHHC6 ZNF181 ZNF30 ZNF302 ZNF318 ZNF507 ZNF572 ZNF599 ZNF664 ZNF792

Column: mmc2.xlsx-S10-Unnamed_1
Caption: participant characteristics, genotype and phenotype information, quality control, and imputation can be found in **Table S1**  Tables S1–S42
Genes (643): AACS AARS2 ABCB9 ABCC10 ABCC9 ABCG2 ABHD14A ABHD14B ABLIM1 ACADVL ACAP1 ACKR5 ACSL5 ACTR8 ACY1 ADAD2 ADIPOQ ADRB1 AEBP2 AFAP1L2 AFF1 AGAP2 AGFG1 AHSG AIPL1 ALAS1 ALOX12 ALOX12B ALOX15B ALOXE3 ANAPC5 ANKRD27 ANKRD52 ANXA13 APOF ARHGAP9 ARHGEF15 ARHGEF25 ARL15 ARL6IP4 ASGR1 ASGR2 ATMIN ATP1B2 ATP23 ATP2C2 ATP5F1B ATP6V0A2 AURKB AVIL B3GNT4 B4GALNT1 BACC1 BAP1 BAZ2A BCL6 BCL6B BCL7A BCO1 BICRAL BLOC1S1 BMAL1 BORCS6 BPNT1 BRI3BP BTBD10 BYSL C12orf43 C16orf46 C17orf100 C1QBP C1orf115 C6orf132 CACNA1D CACNA2D3 CALCA CALCB CAMKK2 CAPN11 CAPZA3 CASP7 CCDC186 CCDC42 CCDC62 CCDC92 CCL20 CCND3 CCNO CCSER1 CD22 CD63 CD68 CDC20B CDC5L CDH13 CDK2 CDK2AP1 CDK4 CDYL2 CEBPA CEBPG CENPN CEP89 CFAP251 CHD3 CHDH CHRNB1 CHST8 CLDN7 CLEC10A CLIP1 CMAS CMC2 CMIP CNPY2 CNPY3 CNTROB COL4A3 COL4A4 COPB1 COQ10A COTL1 COXFA4L2 CRIP3 CRYGS CS CTC1 CTDNEP1 CTDSP2 CUL3 CUL7 CUL9 CYB5D1 CYP27B1 CYP2R1 DAW1 DCAF1 DCLRE1A DCP1A DCTN2 DDIT3 DDX4 DDX55 DENR DERL2 DGKA DGKG DHX29 DHX33 DHX37 DIABLO DLG4 DLK2 DMP1 DNAAF1 DNAH1 DNAH10 DNAH2 DNAJB11 DNAJC14 DNPH1 DOCK10 DOCK3 DPY19L3 DRC5 DSPP DTX3 DUSP7 DVL2 DYNLRB2 EEF1AKMT3 EFNB3 EIF2B1 EIF4A1 EIF4A2 EIF5A ELP5 EPRS1 ERBB3 ESM1 ESYT1 ETV5 FAAP24 FAM13A FAM187B FAM91A1 FAR1 FBXO32 FBXO39 FER1L6 FETUB FGF11 FST FXR2 FXYD1 FXYD3 FXYD5 FXYD7 GABARAP GAN GARRE1 GCSH GDF11 GLI1 GLS2 GLT8D1 GLYCTK GNL3 GNMT GOLT1B GPAM GPATCH1 GPATCH2 GPI GPR62 GPRIN3 GPS2 GPX8 GRAMD1A GRM2 GTF2H3 GTPBP2 GUCA1A GUCA1B GUCY2D GYS2 GZMA GZMK HABP2 HAMP HCAR1 HCAR2 HCAR3 HERC3 HERC5 HERC6 HES7 HIP1R HLX HNF1A HPD HPN HRG HSBP1 HSD17B11 HSD17B13 HSD17B2 HSD17B6 HSDL1 HSP90AB1 HSPB3 IAPP IARS2 IBSP IGF2BP2 IKZF4 IL17RB IL23A IL31 IL31RA IL6ST INHBC INHBE INSC IQCF1 IQCF2 IQCF3 IQCF5 IQCF6 IRS1 ITGA1 ITGA2 ITGA7 ITIH1 ITIH3 ITIH4 KCNAB3 KCNG4 KCNJ8 KCTD11 KCTD15 KDM2B KDM6B KIAA0753 KIF5A KLC4 KLHDC3 KLHL38 KLHL8 KMT5A KNG1 KNTC1 KRABD2 LDHB LGI4 LIPH LPP LRATD2 LRP1 LRP3 LRRC43 LRRC73 LSM14A LSR LYPLAL1 MAD2L1BP MAF MAG MANF MAP3K13 MARK1 MASP1 MBD6 MBTPS1 MCIDAS MEA1 MEAK7 MED20 MED31 MEPE METTL1 MFF MFSD6L MIP MIS12 MLXIP MLYCD MMP19 MMRN1 MOCS2 MORN3 MPDU1 MPHOSPH6 MPHOSPH9 MRPL14 MRPL2 MRPS10 MRPS18A MTREX MTRFR MTSS1 MUCL1 MUSTN1 MYH10 MYL6 MYL6B MYO1A NAA38 NAB2 NABP2 NACA NAP1L5 NCOR2 NDEL1 NDUFB9 NDUFS4 NECAB2 NEK4 NEMP1 NEURL4 NEUROD4 NFKBIE NHLRC2 NISCH NLGN2 NLRP1 NRAP NSMCE2 NT5DC2 NTN1 NUDT19 NUDT9 NUP88 NXPH4 NYAP2 OASL ODF4 OGFOD2 OR10A7 OR10P1 OR2AP1 OR6C1 OR6C2 OR6C3 OR6C4 OR6C6 OR6C65 OR6C68 OR6C70 OR6C74 OR6C75 OR6C76 OR9K2 ORAI1 ORMDL2 OS9 OSGIN1 P2RX4 P2RX7 PA2G4 PAN2 PARP3 PBRM1 PCBP4 PDCD2L PDCD5 PDE3A PDE3B PELO PEPD PER1 PEX39 PEX6 PFAS PHF23 PHF7 PIGY PIK3C2G PIK3R5 PIK3R6 PIMREG PIP4K2C PITPNM2 PITPNM3 PKD2 PLCG2 PLCZ1 PLEKHA5 PLEKHS1 PLPP1 PMEL POC1A POLH POLR1C POLR2A POU5F1B PPM1K PPM1M PPP2R5D PRIM1 PRKCD PRPH2 PSMA1 PSMD9 PTCRA PTGES3 PTH PTK7 PYM1 PYROXD1 PYURF R3HDM2 RAB3GAP2 RAB5B RAD54L2 RANGRF RBM15B RBMS2 RDH16 RDH5 RECQL RFC4 RFLNA RFT1 RGS9BP RHBDD1 RHOF RHPN2 RILPL1 RILPL2 RNASEK RNF139 RNF222 RNF34 RNF41 RPAIN RPL26 RPL29 RPL39L RPL41 RPL7L1 RPS26 RRAS2 RRP15 RRP36 RRP9 RSPH9 RSRC2 RTP1 RTP2 RTP4 RUNX2 SARNP SAT2 SBNO1 SCARB1 SCGB2B2 SCN1B SDR42E1 SDR9C7 SELENOK SEMA3G SENP2 SENP3 SETD1B SFMBT1 SHBG SHMT2 SLC13A5 SLC16A11 SLC16A13 SLC19A3 SLC22A7 SLC25A35 SLC29A1 SLC2A4 SLC30A10 SLC35B2 SLC35G6 SLC38A8 SLC38A9 SLC39A5 SLC7A10 SLC7A9 SLCO1A2 SLCO1B1 SLCO1B3 SLCO1C1 SMARCC2 SNCA SNRNP35 SNX18 SOX15 SOX6 SPARCL1 SPATA17 SPATS1 SPCS1 SPDYE4 SPEM1 SPEM2 SPHKAP SPP1 SPPL3 SPRYD4 SPX SQLE SRF SST ST6GAL1 STAB1 STAC3 STAT2 STAT6 STIMATE SUOX SUPT3H TAC3 TAF1C TAF8 TATDN1 TBCC TBCCD1 TCF7L2 TCTN2 TDRD1 TDRD12 TECTB TEKT1 TESPA1 TEX264 TGFB2 TIGD2 TIMELESS TJAP1 TKT TLR9 TM4SF20 TMED2 TMEM102 TMEM107 TMEM120B TMEM132B TMEM151B TMEM256 TMEM41A TMEM63B TMEM65 TMEM88 TMEM95 TMT1B TNFSF12 TNFSF13 TNK1 TNNC1 TP53 TRA2B TRAPPC1 TRERF1 TRIB1 TSFM TSPAN31 TTBK1 TWF2 TXNDC17 TYW2 UBA2 UBC UBR2 UQCC5 USF2 USP49 VAMP2 VEGFA VPS33A VPS37B VTI1A VWA2 WASHC5 WDR82 WDR88 WFDC1 WRAP53 WSCD1 WTIP XAF1 XPO5 YBX2 YIPF3 ZBTB39 ZBTB4 ZC3H10 ZCCHC8 ZDHHC6 ZNF181 ZNF30 ZNF302 ZNF318 ZNF507 ZNF572 ZNF599 ZNF664 ZNF792

Column: mmc2.xlsx-S11-Unnamed_2
Caption: participant characteristics, genotype and phenotype information, quality control, and imputation can be found in **Table S1**  Tables S1–S42
Genes (14): ADRB1 BPNT1 BTBD16 COPB1 DCLRE1A DRAM2 FGFR2 LRIF1 SLC30A10 TDRD1 TGFB2 TMEM263 VWA2 ZC3H11B

Column: mmc2.xlsx-S13-Unnamed_3
Caption: participant characteristics, genotype and phenotype information, quality control, and imputation can be found in **Table S1**  Tables S1–S42
Genes (21): ADIPOQ ADRB1 ARL15 CDH13 CLDN7 CMIP CSF1 FAM13A HCAR1 IRS1 PBRM1 PDE3A PDE3B PEPD PHF23 RBMS2 RFX4 RGS17 TRIB1 VEGFA ZNF664

Column: mmc2.xlsx-S13-Unnamed_5
Caption: participant characteristics, genotype and phenotype information, quality control, and imputation can be found in **Table S1**  Tables S1–S42
Genes (59): ACADVL ACAP1 ADIPOQ ADRB1 AHCYL1 ATP6V0A2 CALCB CCDC92 CDH13 CEBPG CLDN7 COPB1 CSF1 CTDNEP1 CYP2R1 DLG4 DNAH10 DVL2 EIF2A EIF4A1 EIF5A ELP5 FAM13A GLT8D1 GLYCTK GNL3 HCAR1 HCAR2 HCAR3 IRS1 ITIH1 ITIH3 ITIH4 LSM14A MTERF2 MUSTN1 NAP1L5 NEK4 NT5DC2 PBRM1 PDE3A PDE3B PEPD PPM1M RBMS2 RFT1 RGS17 RHOF RIC8B RRAS2 SERP1 SFMBT1 SLC2A4 STAT2 STIMATE TMEM263 WDR82 YBX2 ZNF664

Column: mmc2.xlsx-S14-Unnamed_3
Caption: participant characteristics, genotype and phenotype information, quality control, and imputation can be found in **Table S1**  Tables S1–S42
Genes (12): ARL15 CDH13 CMIP CSF1 HCAR1 IRS1 PBRM1 PDE3A PHF23 RFX4 RGS17 ZNF664

Column: mmc2.xlsx-S14-Unnamed_5
Caption: participant characteristics, genotype and phenotype information, quality control, and imputation can be found in **Table S1**  Tables S1–S42
Genes (13): ACAP1 CDH13 CMIP CSF1 DNAH10 FST GNL3 HCAR2 HCAR3 NEK4 PDE3A RGS17 RIC8B

Column: mmc2.xlsx-S15-Unnamed_0; mmc2.xlsx-S15-Unnamed_1
Caption: participant characteristics, genotype and phenotype information, quality control, and imputation can be found in **Table S1**  Tables S1–S42
Genes (92): ACADVL ACAP1 AHCYL1 ATE1 ATP6V0A2 BCL7A BTBD16 CASP7 CCDC92 CCNO CDH13 CEBPA CEBPG CEPT1 CFAP251 CHI3L2 CLDN7 COPB1 CSF1 CTC1 CTDNEP1 CYP2R1 DDX55 DENND2D DLG4 DNAAF1 DNAH1 DNAH10 DPY19L3 DRAM2 EIF2B1 EIF5A ELP5 FAAP24 FGFR2 GLT8D1 GLYCTK GNL3 GPS2 HPD HSDL1 IKZF4 IRS1 KRABD2 MASP1 MBTPS1 MORN3 MTREX MTRF1L NAA38 NAP1L5 NECAB2 NEK4 NEURL4 NT5DC2 NUDT19 OSGIN1 PDE3A PEPD PLEKHA1 PMEL PROK1 PSMD9 RAB5B RBMS2 RDH5 RFC4 RFT1 RGS17 RILPL1 RPS26 RRAS2 RTP1 SFMBT1 SLC2A4 SLC38A8 SLC7A9 SPARCL1 SPRYD4 ST6GAL1 STAB1 STIMATE SUOX TAF1C TCTN2 TDRD12 TKT TMED2 TMEM120B TMEM263 YBX2 ZNF664

Column: mmc2.xlsx-S16-Unnamed_0; mmc2.xlsx-S16-Unnamed_1
Caption: participant characteristics, genotype and phenotype information, quality control, and imputation can be found in **Table S1**  Tables S1–S42
Genes (78): AADAC ACADVL ACAP1 ATP6V0A2 BCL7A CASP7 CCDC92 CCNO CDH13 CEBPA CEBPG CFAP251 CHST8 CLDN7 CTC1 CTDNEP1 DDX55 DLG4 DNAAF1 DNAH1 DNAH10 EIF2A EIF2B1 EIF5A ELP5 FAAP24 FAM13A GLT8D1 GLYCTK GNL3 HPD HSDL1 KRABD2 MBTPS1 MORN3 MTARC1 MTREX NAP1L5 NECAB2 NEK4 NEURL4 NISCH NRAP NT5DC2 NUDT19 OSGIN1 PDE3A PEPD PMEL PSMD9 RAB5B RDH5 RFC4 RFT1 RILPL1 RPS26 RTP1 SCGB2B2 SFMBT1 SLC2A4 SLC38A8 SLC7A9 SPARCL1 SPRYD4 ST6GAL1 STAB1 SUOX TAF1C TCTN2 TDRD12 TKT TMED2 TMEM120B TYW2 WSCD1 YBX2 ZNF181 ZNF664
